Paper: PMC6258448
Source: Rummagene, which extracts columns of genes from supplementary tables. Genes are given as human symbols even where the study used another organism, and not in the table's order.

Column: 12859_2018_2501_MOESM1_ESM.txt--peakANNO
Caption: the above steps, we used publicly available acquired SNVs from 88 liver cancer samples [**1**]  SMuRF output for the 72 significantly mutated CREs in liver cancer. (TXT 13 kb)
Genes (5): TP53, TNFRSF8, TERT, ACSM1, PCGF5
